Paper: PMC7514040
Gene lists read by software from the paper's tables and supplementary files (Rummagene). Names were converted to human gene symbols, whatever the organism studied; row order is not kept.

Column: pone.0239450.s009.xlsx-Sheet1-gene_name
Caption: ENSGALG00000017040, ENSGALG00000030736, ENSGALG00000034144, TM4SF1, NFIC, PDIA4 were obtained from the analysis (Fig 10A and **S7 Table**)  Focused on KEGG pathways of the target genes, cis and trans, of differentially expressed lncRNAs.(XLSX)  Click here for additional data file
Genes (7): ERGIC1, GREB1L, NFIC, PDIA4, PLXNB1, REV1, TM4SF1

Column: pone.0239450.s010.xlsx-Sheet1-gene_name
Caption: skeleton development. A total of 30 candidate DE genes were obtained from these pathways (**S8 Table**)  Focused on KEGG pathways of differentially expressed mRNA.(XLSX)  Click here for additional data file
Genes (24): ACTB, BMP6, CDC42, CENPS, CREBBP, CYBB, FZD1, JAG1, LY96, NCOR2, NOTCH1, PIGR, PIK3R1, PLA2G4A, PPP3CB, PRKCB, RAB5B, RAB5C, REV1, SEC61B, SEC61G, SFTPA2, TELO2, TUBB1

Column: pone.0239450.s006.xlsx-S4-2_Table-gene_name
Caption: 42 were downregulated; 38 DE lncRNAs were uniquely expressed in BS (Fig 3A and **S4-1 Table**)  List of differentially expressed lncRNAs and mRNAs.(XLSX)  Click here for additional data file
Genes (302): ABHD14B, ACTA1, ACTB, ACTN4, ADGRD1, AGFG1, AGRN, AGTR1, AGTR2, AHCY, AIFM1, AKAP6, AKR1A1, AMY2A, ANO2, ARFGEF3, ARHGAP23, ARIH1, ARMH3, ASB9, ASCC1, ATP12A, ATP5F1C, AUTS2, BAHCC1, BAIAP2, BAZ1B, BAZ2A, BCAS3, BMP6, BRD4, BSG, C6orf58, CARMIL1, CASK, CCNB2, CCNI, CCR5, CDC42, CDCA3, CDK1, CEL, CENPS, CEP135, CHST9, CIITA, CISD1, CLSTN2, CMPK2, CNTN3, COL11A1, COL14A1, COL22A1, COL2A1, COL9A1, COMMD1, COQ5, CPA1, CPB1, CREBBP, CRNKL1, CTRC, CUTC, CYBB, DACH1, DARS1, DCHS1, DPAGT1, DPYS, DTD1, DYSF, EEF1A1, EEF1B2, EHMT1, EIF3L, EIF3M, EIF4A2, ENO1, ENPP4, EPAS1, ERG, ERGIC1, ESD, ESRRG, EXOSC2, FAM13A, FAM53A, FAT3, FAT4, FCHSD2, FECH, FGD5, FGGY, FHOD3, FKBP3, FKBP5, FOLR1, FZD1, GPM6B, GREB1L, GRIA3, GUCY1A2, H2AJ, H3C10, HEG1, HMBS, HMGN1, HNRNPH2, HNRNPR, HOXA2, HSP90AB1, IFI6, IFIT5, IGFBP5, IGLL1, IGSF9, IK, INCENP, INPP5K, INSRR, ISYNA1, ITGA7, JAG1, JAM2, JCHAIN, KALRN, KANK1, KDELR3, KIF21A, KIF23, KLHL26, KMT2A, LAMB2, LAMTOR3, LDHA, LECT2, LIPA, LIPI, LMAN1, LMO7, LPIN1, LRP1, LRRC20, LRRC28, LY96, MACF1, MAD2L1, MAPK8IP2, MAPRE1, MARF1, MCAM, MELTF, MPG, MPRIP, MRPS25, MRRF, MT-CO1, MT-CO2, MT-CYB, MT-ND3, MT-ND5, MTMR4, MTSS2, MTX2, MX1, MYO1B, MYO9A, MYRF, NAALADL2, NBEAL2, NCOR2, NDC80, NDEL1, NEFH, NF1, NFASC, NFIA, NFIC, NFIX, NKX2-1, NLGN2, NLN, NNT, NOTCH1, NPR2, NR3C2, NRDC, NSMCE3, NUSAP1, OASL, OGT, PARD3, PARP9, PBRM1, PCSK2, PDGFRB, PDIA4, PDK4, PEAK1, PHACTR2, PHB2, PHF14, PHKB, PIGR, PIK3R1, PKD1, PLA2G4A, PLIN4, PLXNA4, PLXNB1, PPFIA1, PPP2R2C, PPP3CB, PRDX3, PRKCB, PRSS2, PSCA, PSMA2, PSMD13, PTH1R, PTK7, PTPRF, PTPRS, PXYLP1, QDPR, RAB5B, RAB5C, RERE, RERGL, REV1, RPL3, RPL36, RPL5, RPS13, RPS15A, RPS21, RPS3, RSAD2, S100A9, SALL1, SAMD4A, SARAF, SBF2, SCAF11, SDK2, SEC61B, SEC61G, SEMA3F, SERPINI1, SFTPA1, SFTPA2, SH3GLB1, SIRPA, SLBP, SMARCA5, SMC2, SNTN, SPAST, SPEN, SPG21, SPHKAP, SSR1, SSR3, SYNE2, SYT7, TARP, TBC1D13, TBC1D15, TCTN3, TELO2, TENT5C, TESK2, TGM3, THADA, TLN1, TM4SF1, TMEM130, TMEM138, TNIP2, TNPO1, TNRC18, TNS1, TPM1, TRMT10C, TTC1, TTLL13, TUBB1, TULP1, TXNDC5, UBB, UBE2D3, UQCRQ, USP33, VCAN, VDAC1, WAPL, WWC3, XDH, ZBTB32, ZER1, ZFAND1, ZNF706
